Paper: PMC8160778
Gene lists read by software from the paper's tables and supplementary files (Rummagene). Names were converted to human gene symbols, whatever the organism studied; row order is not kept.

Column: genes-12-00781.nxml--Genes
Caption: The detected mutations are summarized in Table 3 and **Table 4**  Patient’s collective and mutational burdenNOTCH2PIK3R1NOTCH1MLH1SETD2FGFR2SLX4TSC2FBXW7CDK12ERBB2MSH2EGFRPIK3CAPTENPOLETP53NF1PALB2HRAS
Genes (20): CDK12 EGFR ERBB2 FBXW7 FGFR2 HRAS MLH1 MSH2 NF1 NOTCH1 NOTCH2 PALB2 PIK3CA PIK3R1 POLE PTEN SETD2 SLX4 TP53 TSC2
